Paper: PMC9172646
Source: Rummagene, which extracts columns of genes from supplementary tables. Genes are given as human symbols even where the study used another organism, and not in the table's order.

Column: pbac014.nxml--Cytokine_receptor
Caption: cytokines and receptors that formed the interaction axes in severe COVID-19. The paired genes ofCCL**2**  Cytokine–receptor axes identified in this studyCCL3L1CCR1CCL3CCL2CCR2CCR5CCL4CCL4L2VSIR
Genes (9): CCL2, CCL3, CCL3L1, CCL4, CCL4L2, CCR1, CCR2, CCR5, VSIR
